Gene lists read by software from the paper's tables and supplementary files (Rummagene). Names were converted to human gene symbols, whatever the organism studied; row order is not kept.

Genes (13): CXCL9 CXCL10 IL7 IL5 CCL2 IL10 IL4 IL13 IL6 IL17A IL15 IL2 CCL5
Column: 12967_2017_Article_1202.nxml--Unnamed_0
Caption: taken after vaccines with respect to samples collected before vaccines (p = 0.0004*) (Fig. **3**)  Concentrations of serum cytokinesIL-1βIL-10IFN-αIL-6IL-12RANTESEOTAXINIL-13IL-15IL-17MIP-1αGM-CSFMIP-1βMCP-1IL-5IFN-γTNF-αIL-1RAIL-2IL-7IP-10IL-2RMIGIL-4IL-8

Paper: PMC5427614
